Paper: PMC13805499
Source: Rummagene, which extracts columns of genes from supplementary tables. Genes are given as human symbols even where the study used another organism, and not in the table's order.

Column: v1.xml-Table_3-Gene
Genes (90): ACAD8, ADCY9, AGT, ANO1, ANO5, AQP1, AQP5, AQP9, ASIC3, ATP2C2, B3GNT3, BEST2, CACNA1F, CACNA1H, CACNA1I, CACNA2D1, CAPN15, CASZ1, CATSPER4, CCL2, CEMIP, CHRNA1, CHRNA5, CHRND, CLCN5, CLIC6, CNGA1, CNGB3, CXCL13, ECT2, EGF, F5, FGF7, GABRA2, GABRB2, GABRD, GABRG1, GABRG2, HCN2, HCN3, KATNAL2, KCNG1, KCNJ12, KCNJ15, KCNJ16, KCNK16, KCNMA1, KCNN1, KCNN4, KCNS2, KCNT2, LMNA, LOX, MCOLN1, MCOLN3, MSLN, MYEOV, NTSR1, PDLIM3, PDXK, PIEZO2, PKD1, PKD1L1, PLAG1, PLEKHA6, PPFIBP2, PPP2R1A, PRDM16, RAB27B, RNPEPL1, RPS6KA1, S100B, SAA1, SAT2, SCN4A, SCNN1D, SCNN1G, SLC1A1, SLC24A2, SLC26A11, SLC8A1, SNAP25, STMN2, TRPC1, TRPC3, TRPC7, TRPM4, VDAC1, ZNF408, ZNF574
